Paper: PMC11525023
Source: Rummagene, which extracts columns of genes from supplementary tables. Genes are given as human symbols even where the study used another organism, and not in the table's order.

Column: main.nxml-Table_1-Genes_and_proteins
Genes (13): ABCA7, APOE, CLU, CR1, ENO1, ENO2, FCN2, FERMT2, MAPT, RELN, SMOC1, YWHAB, YWHAZ
